Gene lists read by software from the paper's tables and supplementary files (Rummagene). Names were converted to human gene symbols, whatever the organism studied; row order is not kept.

Genes (11): CCL4, CCL5, CXCL10, CXCL8, CXCL9, IL10, IL17A, IL2, IL22, IL6, TNFSF13B
Column: DataSheet1.docx-0-Biomarker

Paper: PMC11424517
